Paper: PMC13703801
Gene lists read by software from the paper's tables and supplementary files (Rummagene). Names were converted to human gene symbols, whatever the organism studied; row order is not kept.

Column: ANIE-65-e1584222-s001.pdf-6-Gene
Genes (42): STMN1 MYORG GOLIM4 CADM1 MEGF9 CHST12 PECAM1 ALCAM ITGA4 FHL1 PTPRS EMB LARGE1 MPZL1 CD22 PLXNB2 CD99 ITFG1 DIABLO PDCD5 SPG11 NEO1 CEMIP2 NPTN HSPE1 CD55 TBCA CXADR SPC25 JPT1 DAG1 F11R CD46 MAG EFNB1 ADAM23 PFDN1 CD84 LY75 CDV3 CD33 SIGLEC10

Column: ANIE-65-e1584222-s001.pdf-7-CR2
Genes (43): NOTCH1 DLG1 NIPA1 KGD4 LRIG3 KLK10 HLA-DMA ACYP1 EIF4E1B NCSTN ISOC1 SELENOT SERPINA12 ENSA FCGR2B HLA-DRB3 TMPRSS4 FAHD1 SLAMF6 MIF CSNK1G1 PTMA SLPI IL10RB GOT2 DPY30 LILRB1 RAD23A FCRL1 ERAP2 ADA2 IFNAR1 ATP1B3 MDH2 GLIPR1 SERPINB7 DIPK2A ITGAM TFRC MILR1 DBI PCNP SNRPF

Column: ANIE-65-e1584222-s001.pdf-8-NOTCH2
Genes (8): PDLIM5 SEMA4A C16orf54 PTPRJ C19orf25 SEMA4D SH3BGRL3 SH3BGRL

Column: ANIE-65-e1584222-s001.pdf-9-Gene
Genes (42): GALNT7 CSGALNACT2 CNPY4 HSPA5 PTPRS FAM234A COLGALT1 IFNGR1 CTBS FUNDC1 NAGLU GANAB CANX HSPE1 AGA B4GALT3 CLSTN1 MYORG NDST1 CREG1 FUCA1 LARGE1 JTB ITFG1 GLIPR1 MEGF9 ST3GAL1 B4GALT1 CYBB IFNAR1 ITIH3 EDEM3 MFNG SLC35C1 GALNT1 DSC2 UGGT1 PECAM1 POMGNT1 IFNAR2-IL10RB IER3IP1 SIGLEC10

Column: ANIE-65-e1584222-s001.pdf-10-FCRL1
Genes (43): PDPR RAB2A DGUOK NIPSNAP3A SLC9A1 SLC12A6 BCAT2 PLA2G15 MDH2 NOMO2 FH HADH SCARB1 ARG2 SLC39A10 PTPRC TIMM17B CS OXSM ELOVL1 ATP8A1 VAMP8 ECH1 OXCT1 ACAD8 ADA2 CD70 FXN GATM SEMA4D ABCC4 GOT2 VNN2 PTPRJ SOD2 NOMO1 NUBPL HIBCH RMC1 ECI1 TNFRSF10B CHCHD1 TRAP1

Column: ANIE-65-e1584222-s001.pdf-11-H6PD
Genes (26): ISOC1 SNRPF COPS6 IGF2BP1 SERPINI1 BMPR1A CIT GSTZ1 DNASE2 XPNPEP3 ACOT13 DAOA CENPQ DPP3 CHRAC1 MOV10 KYAT3 CHAF1B KMO SSBP1 PLCH1 SPC25 CES3 FAM193A EIF4E1B GNG7

Column: ANIE-65-e1584222-s002.xlsx-SuppTable-Gene_Symbol
Genes (246): CCT8 IMMT GANAB RIDA MT2A PDHA1 ATP5PO HADHA DLD PDIA3 GRN ACTB EZR HSP90AB1 CR2 STX7 UQCRC2 GSTK1 JCHAIN CALM2 HSP90B1 COX4I1 CLTC HYOU1 EP400 DGUOK MTX1 HLA-DRA TPM3 SSBP1 HSPD1 HMGA1 UQCRH PRDX1 PHB2 SLC25A5 ATP1A1 NME1 HACD3 PGRMC1 PPIA RPS13 IGF2R FBXO28 CS DLST ERP29 STT3B KRTCAP2 VAPA GAPDH ALDOA SLC25A22 TOMM70 ALB MDH2 GATD3 FXN ZNF397 COX5B PPIB AP3B2 ACAA2 GLG1 RAB10 EEF2 OXCT1 ALCAM VDAC1 PTPRC HNRNPM SLC25A4 ATP5MK HBB SEC22B ACADVL GARS1 ME2 MTHFD2 FKBP2 CANX HSP90AA1 HLA-DOB TFRC PRDX3 CD72 MS4A1 BTN3A1 LMAN2 RPS5 RDX CD22 RPIA CYB5B ATP8A1 P4HB COX5A RPL19 OAS2 SF3A1 NOMO2 SLC25A6 HLA-B H1-5 ENY2 PRDX5 ATP5MG JAGN1 MSMO1 HM13 BRI3BP CALR KMO C4BPA VAPB RPS19 PSMD3 DLAT PGRMC2 ACOT13 SNU13 H2BC11 PRDX4 RPL27A RPL18 HSPE1 DNAJC10 NUCB2 RPN1 HLA-DRB3 EEF1A1 CISD2 GNAI2 HSPA9 ECH1 ATP6V1G1 LDHA SQOR HSD17B4 SEMA4D HMGCL ATP5F1D RAC2 SLC25A25 TMED9 FABP5 AHSG ARHGDIB ERG28 HADH RPL4 NDUFB11 CD38 GRPEL1 RPSA SSR3 FH H1-3 MZB1 PARK7 CISD1 HNRNPD ECI1 HNRNPA1 RPL10 MANF LRPPRC PDIA6 GATM RPS25 PRKCSH FUNDC2 STMN1 EQTN SPCS3 PHB1 VDAC3 ATP5PD TMX3 TMED10 RPL11 TFAM PDIA4 ATP5F1A ATP5PF SCN2A SOD2 ENO1 ATP1B3 CEP350 ALOX5 MCCC2 SLC25A12 RPL30 SFT2D2 MYH9 RPL6 TAPBP PFN1 BSG DPYSL4 ATP5F1B COX7C SLC3A2 GGH SHMT2 GLUD1 EMB SDHA NUP210 NUCB1 ICAM1 GOT2 ATP5PB MRPL12 HSPA5 HS2ST1 HLA-DRB1 TF CD48 ERO1A ACADSB TRAP1 LBR ACTN3 CALU TXN LY75 TMX1 PSMA6 ERP44 UBC RPL3 PPIF PMPCB UGGT1 HLA-DQB1 TUBA1C SEC63 IARS2 MGAT5 SLC25A11 PNPT1 HIBCH CD40 SFXN1
